Paper: PMC12116639
Source: Rummagene, which extracts columns of genes from supplementary tables. Genes are given as human symbols even where the study used another organism, and not in the table's order.

Column: fimmu-16-1552665.nxml-Table_4-let-7a-1
Genes (10): EGR1 EP300 EPAS1 KLF4 NFKB1 NPM1 SMAD3 SMARCA4 SREBF2 STAT3

Column: fimmu-16-1552665.nxml-Table_4-let-7a-2
Genes (8): EGR1 EP300 KLF4 NPM1 SMAD3 SMARCA4 SREBF2 STAT3

Column: fimmu-16-1552665.nxml-Table_4-let-7a-3; fimmu-16-1552665.nxml-Table_4-let-7b-5p
Genes (10): EGR1 EP300 KLF4 NFKB1 NPM1 SMAD3 SMARCA4 SREBF1 SREBF2 STAT3

Column: fimmu-16-1552665.nxml-Table_4-let-7c-5p
Genes (5): EP300 KLF4 NPM1 SMARCA4 STAT3

Column: fimmu-16-1552665.nxml-Table_4-miR-203a-3p
Genes (6): EGR1 EP300 KLF4 NPM1 SMARCA4 STAT3

Column: fimmu-16-1552665.nxml-Table_4-miR-200b-3p
Genes (8): EGR1 EP300 KLF4 NFKB1 NPM1 SMAD3 SMARCA4 STAT3

Column: fimmu-16-1552665.nxml-Table_4-miR-125a-5p
Genes (8): EGR1 EP300 EPAS1 NPM1 SMAD3 SMARCA4 SREBF2 STAT3

Column: fimmu-16-1552665.nxml-Table_4-miR-185-5p
Genes (7): EGR1 EP300 NPM1 SMAD3 SMARCA4 SREBF1 SREBF2
